Paper: PMC4613517
Source: Rummagene, which extracts columns of genes from supplementary tables. Genes are given as human symbols even where the study used another organism, and not in the table's order.

Column: bst0430657.nxml--Gene_symbol
Caption: families appear to be regulated by Nrf2 principally in human and mouse cells respectively (**Table 1**)  Examples of key Nrf2 target genesSummarized from [4]GCLCSRXN1TXNRD1AKRsGSTsABCCsNQO1UGTsG6PDME1FTLHSPsHMOX1MT1
Genes (8): FTL, G6PD, GCLC, HMOX1, ME1, NQO1, SRXN1, TXNRD1
